Gene lists read by software from the paper's tables and supplementary files (Rummagene). Names were converted to human gene symbols, whatever the organism studied; row order is not kept.

Genes (23): LGSN, IRGC, ARR3, ABCB5, LRIT2, LETM2, SERPINE3, CRB1, PER3, TRIM17, LACTBL1, TNNI3K, RNPEP, GUCY2F, EME2, ALDH3A1, EFCAB6, GABRR3, MTNR1B, TLCD2, INMT, RP1L1, NUDT16L1
Column: 12915_2022_1243_MOESM4_ESM.xlsx-NMRs-Table_S3_Mutations_of_pseudogenes_discussed_in_the_main_text
Caption: own functional gene background (FDR corrected P = 0.0081 for NMRs and P = 0.002**4**)  Additional file 4: Table S3. Mutations of pseudogenes discussed in the main text

Genes (20): LGSN, ALDH3A1, RP1L1, ARR3, LACTBL1, ABCB5, IRGC, CRB1, TLCD2, EME2, TRIM17, SERPINE3, PDE5A, NEK11, GABRR3, EFCAB6, INMT, GUCY2F, LETM2, LRIT2
Column: 12915_2022_1243_MOESM4_ESM.xlsx-BMRs-Mutations_of_BMR_pseudogenes_discussed_in_the_main_text
Caption: own functional gene background (FDR corrected P = 0.0081 for NMRs and P = 0.002**4**)  Additional file 4: Table S3. Mutations of pseudogenes discussed in the main text

Genes (143): PER3, SLC17A9, GOT1L1, CD79B, NEMP2, TTLL13, ASNSD1, STARD10, SYCN, TRIM66, JARID2, F2RL2, VILL, AWAT2, PKD1L2, TNNI3K, PRSS54, LETM2, STPG1, CCDC116, GJA10, PPP1R36, NUDT16L1, PDE6C, LACTBL1, NLRC3, GUCY2F, LRRC69, SLC35G3, ALDH3A1, BSG, LGSN, TLCD2, MARCHF10, CALR3, RIBC1, MROH2B, LRIT2, RP1L1, AUP1, BCL2L15, TOP1MT, BTBD7, MAGEE2, FREM3, ACOXL, PKDREJ, RASSF6, HMGCLL1, ABHD16B, DIS3, MTNR1B, ARR3, EFCAB6, INMT, DQX1, CIMIP2A, TRIM17, NLRP6, CARD6, FAM186B, GARIN1B, SERPINE3, PNPLA7, ERAS, ADGRV1, RNPEP, SRMS, CEBPZ, NIN, CRYBB3, SERTAD4, GUCA1B, PCSK4, PKD2L2, ACRBP, AGMO, SLFNL1, MTNR1A, ANKRD26, REP15, ROS1, PLEKHG3, IQCH, ARMCX5, AKAP3, LRP2BP, ITLN1, APBB2, WFDC3, MAN2C1, PP2D1, TEKT5, GBGT1, UGT3A1, TGDS, ULK2, GABRR3, SULT6B1, KCP, TAAR5, AGPS, PRR14L, NKD2, BTBD16, TRIML1, CD96, MAP3K15, TTLL2, OTUD6A, TUBE1, PNLIPRP1, CES4A, ABCC12, CRB1, IZUMO3, RFX8, SUV39H2, FAM227B, TREH, EME2, PFN4, LRRC66, TMPRSS12, TCP11X2, XRRA1, PRMT2, NPFFR2, PXMP2, IRGC, SLC10A3, FBXW10, FASTK, TTLL8, OVGP1, CPVL, PAN2, NUP210L, BRD4, ABCB5, RIMBP3, TTC23L, KIF2B
Column: 12915_2022_1243_MOESM2_ESM.xlsx-NMRs-Unnamed_1
Caption: the validity of detected gene losses including the misjudgment of orthologous sequences, genetic redundancy [4**2**]  Additional file 2: Table S1. Gene losses identified in each species

Genes (112): EME2, RXYLT1, FAM216A, RDH5, TRIM17, ASB17, ACSBG2, UPP2, PDE5A, CCDC33, NUDT6, DNAJB7, GJE1, HEXIM2, UTP14C, CRYBA4, IRGC, PDCD1, NT5C1B, LETM2, GCKR, RXFP4, KRT12, PLAGL2, SLAMF9, KLRG2, PPEF2, SLC36A3, SLC22A14, MTHFD1, CEP72, IMPG1, TM4SF5, SHBG, ANKRD33, CIMAP2, TLCD2, SLC25A34, ARR3, HEATR9, GJA8, RP1L1, AGBL3, GABRR3, FAM228A, SERPINE3, CRB1, G6PC2, ATP6V1E2, GPR179, LGSN, CRYBA1, RNGTT, ANKRD53, LRIT2, ALDH3A1, BIRC7, IGFLR1, PTGDR2, CCDC54, FAT4, SCLT1, HYAL3, ROM1, OPN1SW, CCDC154, MROH2A, INMT, METAP2, LRRC36, UBQLNL, GEMIN5, CDKAL1, CACNA2D4, PLK5, CYB5R2, GUCY2F, LACTBL1, PPM1N, CRYBB1, GZMK, GIMD1, NXNL1, DCLK3, TPSB2, ABCB5, STPG3, PRSS36, RGR, ZFAND4, SPZ1, BFSP1, DKK4, KLHL23, CRYGS, SLC47A2, CAP1, TEKTL1, CCDC110, BAG1, HERC6, TTLL9, NEK11, RBP3, CABS1, TBX18, MPP4, LCTL, ASB16, ADAMTS13, RACGAP1, EFCAB6
Column: 12915_2022_1243_MOESM2_ESM.xlsx-BMRs-Gene
Caption: the validity of detected gene losses including the misjudgment of orthologous sequences, genetic redundancy [4**2**]  Additional file 2: Table S1. Gene losses identified in each species

Genes (327): EDNRB, PLA2G4C, ABCC12, JADE3, STXBP3, ABCB5, IQSEC3, LRRC58, ACTR6, KIF18B, RIGI, ZBTB5, PDIA2, UBXN7, SOS1, MNX1, ZXDC, PTGFRN, COMMD8, DNAJC3, GATA4, DMAP1, DOCK7, OTOG, HELZ2, LRPPRC, PKHD1, SLC6A14, NFS1, REV3L, MYOM3, ULK4, GRIN2B, MAN1A2, TMEM67, RNF39, WDPCP, SPNS2, LSM12, SQSTM1, ACOX1, AMN, PIK3R4, SACK1H, ARHGAP23, CUEDC1, CACNA2D2, NR2C1, SETMAR, CERS4, WDR17, CMTM4, PPP1R13L, KNTC1, SERPINB7, TRABD2B, GPR75, PNPLA2, RBBP6, SLC16A10, VPS54, PHC2, PDX1, MYEF2, SLC19A1, SELENOF, PLPPR4, TTBK1, KLHL31, USP6NL, HCFC2, BCR, LPIN3, UTP20, SLC35B3, IRS4, ACSL4, AQR, CEP350, VWA7, FKBP4, METTL27, VCAM1, NUP98, SLC30A8, DCLRE1A, POSTN, BBS4, PLAGL2, DCDC2, PRMT2, LRRC4B, CHD1, AKNA, SKIL, HHIPL1, HSPA13, MAP6, ERMP1, LRRN2, CHAMP1, BACE2, ARRDC1, SLC60A1, SAMD3, KCTD13, ITPRID2, EIF2AK1, GPR12, DDHD1, UGT3A2, SLFNL1, SLC25A29, MFSD2B, SHB, NCOA3, MADD, TFCP2, RNF14, ANKDD1B, F13A1, DHX33, DNAH5, NBEA, MYOF, HEATR5A, ACSM1, SYT16, CES4A, AARS2, SLITRK5, LMAN1, CAMSAP3, GHSR, TMEM245, PPEF2, PPIP5K2, PLOD3, ULK2, BTRC, FARP1, DMXL2, MTMR4, SLC25A46, GSX2, CNNM1, DGKB, FDPS, EPOR, WAS, TEF, FAM53A, TBC1D4, FADS2, NR5A1, OSBPL8, MANBA, REPS1, NUP107, LRRC52, NOTCH1, KBTBD8, SFTPC, MBD6, IREB2, GATA6, ANKRD34C, ZBTB14, SH3TC2, NIPBL, HIC1, IKZF2, CTNND2, SYNRG, LEMD3, PPFIA2, ARHGAP35, SPTBN4, RPS6KB1, PER3, NDUFA11, CARD10, PTPN9, IRF3, MYO9A, GCLC, IGSF21, POLR2A, CRPPA, GIT1, DEPDC5, RBL1, LMBR1, P4HTM, TNS2, LHX3, FZD3, GRAMD1B, NCKAP1L, LRP2, AJUBA, ADAMTS5, NOSTRIN, BRPF1, EML5, DOCK6, FAM20C, MGAT4C, NRIP3, ERCC6L2, VWA5B2, ANKRD60, PCDH17, MEX3B, WARS2, COLQ, FNIP2, ARHGEF1, LIPT2, CNTN4, PTOV1, TNRC18, RNF19B, MCMDC2, LNPEP, CARD6, CDH19, MOGS, DHX29, ESYT1, PSME4, RIPOR3, NMUR1, GDPD2, MAP3K10, EPN1, WDR19, ALG2, GRIN2C, SUCNR1, NT5E, SLC15A4, SCMH1, THNSL1, ANKRD63, AGTR2, EMX2, SIDT1, SCNN1B, RUNX2, DDX59, HERC1, ADGRG1, ANKLE2, TNFRSF21, AXIN2, SPEN, MAPK7, MAFA, ASB16, TBX3, NT5C3B, EVPL, CAPN8, PGM5, DPF1, PLD1, MUC5B, DNAAF5, SMC2, FNDC1, GIMD1, PDE3B, IQGAP1, VIM, MFSD2A, PAQR3, INPP5K, SLC14A2, ZMYM4, NEB, PHC3, GNA13, GPHN, PLPPR2, MBTPS2, AFP, KCNC3, DMBT1, HIPK4, IRF2BP2, CLINT1, SLC24A1, NUP155, DLX3, WDFY3, VSTM2L, PCGF6, SYT8, KCND3, TM9SF4, PNCK, MME, HTATSF1, RP1, ATP8A1, CAPN5, KCNJ1, LRRC75A, STRC, FBLN1, NUFIP2, ACE, SLC47A2, KCTD17, ZFHX4, ASB18, BRAF, NFATC3, TBC1D5, MDN1, CLCN2, SUSD4, FASTK, OTP, ARHGAP1, KCNH4
Column: 12915_2022_1243_MOESM2_ESM.xlsx-guinea_pigs-Gene
Caption: the validity of detected gene losses including the misjudgment of orthologous sequences, genetic redundancy [4**2**]  Additional file 2: Table S1. Gene losses identified in each species

Genes (103): ADRA1B, GAMT, MYO1H, MFN1, KDM6B, CYP2W1, PREP, GFI1, ZSCAN29, CAD, ALAS1, SARM1, IRS4, G6PC2, KAT6B, TMEM208, PDE1A, GABRE, TMEM178A, ASB14, ARHGEF1, EQTN, TATDN3, CD247, ZCCHC7, MYO18A, TBX10, PKDCC, WDFY3, MAP3K21, BAZ2A, GAB1, BDNF, PRSS50, BLTP3B, SLC25A16, WRAP73, TMEM102, PDZK1IP1, PSMC2, NEK1, CLEC4G, CCDC18, TM2D3, PLA2R1, FXN, DAB2, PRIM1, TOP2B, LGI2, KRTCAP2, ACKR1, TRMT2B, BRI3, MST1R, CANT1, ILDR2, SLC24A3, UROC1, KIF18A, DHRS7, SF3B6, OSBPL1A, GNB5, TAB3, MNX1, PRODH2, FBXO41, NKX3-2, FBXO47, ZEB1, TLE6, LHX4, ITGAD, FOXF2, UTP6, ASPSCR1, HDC, NCK1, CPXCR1, FRY, HK1, AKT1S1, SCTR, IARS2, DYTN, TGIF1, PRR14, SNX17, IFT52, ACHE, AP1G1, PAX9, NOL11, PPIP5K2, COL26A1, PKD1L2, ADGRA3, TRIM75, LYST, LETM2, CCDC9, CNTLN
Column: 12915_2022_1243_MOESM2_ESM.xlsx-rats-Gene
Caption: the validity of detected gene losses including the misjudgment of orthologous sequences, genetic redundancy [4**2**]  Additional file 2: Table S1. Gene losses identified in each species

Genes (11): ABCB5, ADGRV1, GJA10, PER3, RP1L1, GUCY2F, CRYBB3, GUCA1B, PDE6C, CRB1, ARR3
Column: 12915_2022_1243_MOESM7_ESM.xlsx-NMRs-Table_S6_Vision_related_pseudogenes
Caption: We found that 5 convergent gene losses, including GUCY2F, ABCB5, RP1L1, CRB1, and ARR3 [**7**]  Additional file 7: Table S6. Vision related pseudogenes

Genes (24): GJA8, CACNA2D4, CRB1, CRYBA4, GUCY2F, KRT12, CRYBA1, ARR3, RGR, ROM1, OPN1SW, NXNL1, CRYGS, LCTL, ABCB5, IMPG1, BFSP1, PPEF2, CRYBB1, RDH5, RBP3, GJE1, RP1L1, GPR179
Column: 12915_2022_1243_MOESM7_ESM.xlsx-BMRs-BMRs_vision_related_pseudogenes
Caption: We found that 5 convergent gene losses, including GUCY2F, ABCB5, RP1L1, CRB1, and ARR3 [**7**]  Additional file 7: Table S6. Vision related pseudogenes

Genes (18): SERPINE3, ALDH3A1, LRIT2, CRB1, LACTBL1, EFCAB6, LETM2, GABRR3, INMT, ABCB5, GUCY2F, IRGC, TLCD2, LGSN, TRIM17, EME2, ARR3, RP1L1
Column: 12915_2022_1243_MOESM5_ESM.xlsx-Sheet1-Unnamed_1; 12915_2022_1243_MOESM6_ESM.xlsx-Sheet1-Table_S5_MGI_MP_information_for_overlapping_pseudogenes
Caption: were observed between NMRs and BMRs (Additional file 4: Table S3 and Additional file **5**)  Additional file 5: Table S4. Independent gene losses between NMRs and BMRs

Paper: PMC8851862
